Paper: PMC11494955
Source: Rummagene, which extracts columns of genes from supplementary tables. Genes are given as human symbols even where the study used another organism, and not in the table's order.

Column: msystems.00673-24-s0005.xlsx-Table_S3-Table_S3_Differentially_expressed_genes_between_HCMVPosGC_and_HCMVNegGC_group_in_three_datasets_GSE184336_GSE113255_and_GSE122401
Genes (1544): AADACL4, AARD, ABCA10, ABCA8, ABCA9, ABCB5, ABCC12, ABCC8, ABI3BP, ACACB, ACADL, ACAN, ACER1, ACOD1, ACP7, ACSBG1, ACSM2A, ACSM2B, ACSM5, ACSM6, ACTA1, ACTA2, ACTG2, ACTL6B, ACTN2, ADAM12, ADAM33, ADAMTS16, ADAMTS19, ADAMTS8, ADAMTSL3, ADCY2, ADCY5, ADCY8, ADCYAP1R1, ADD2, ADGRB1, ADGRB3, ADGRD1, ADGRD2, ADGRE2, ADGRE3, ADGRG2, ADGRG3, ADH1A, ADH1B, ADH7, ADHFE1, ADIPOQ, ADRA1D, ADRB2, ADRB3, AFF3, AGMAT, AGTR1, AGTR2, AHNAK2, AIF1L, AK5, AKAP14, AKAP4, AKAP6, AKR1C2, AKR1C4, ALB, ALDH1A2, ALDH3B2, ALK, ALOX12B, ALOXE3, ALPG, ALPI, AMELX, AMER2, AMTN, ANGPT4, ANGPTL1, ANGPTL3, ANGPTL4, ANGPTL5, ANGPTL7, ANK2, ANKRD29, ANKRD35, ANKRD53, ANKRD63, ANKS1B, ANO5, AOC3, APELA, APLP1, APOA2, APOBEC2, APOBEC3A, APOBEC3B, APOC2, APOH, AQP10, AQP2, AQP4, AQP7B, AQP9, AR, ARC, AREG, ARHGAP10, ARHGEF25, ARHGEF26, ARK2C, ARL4D, ARPP21, ARSF, ART4, AS3MT, ASB11, ASB5, ASCL1, ASPA, ASPNAT, ASTN1, ASXL3, ATCAY, ATOH8, ATP13A5, ATP1A2, ATP1B2, ATP2B2, ATP2B3, ATP2B4, ATP4A, ATP4B, ATP8A2, AVPR1B, AVPR2, B3GAT1, B4GALNT2, BAAT, BAG2, BARX1, BBOX1, BCHE, BCL2A1, BDNF, BEND5, BEX1, BHMT, BHMT2, BLACAT1, BMP3, BMP5, BMPER, BMPR1B, BOC, BPIFB4, BRINP3, C10orf67, C10orf95, C13orf42, C13orf46, C14orf39, C16orf89, C19orf18, C19orf84, C1GALT1C1L, C1QL1, C1QTNF3, C1QTNF7, C1QTNF8, C1QTNF9, C1orf94, C22orf23, C3orf18, C3orf70, C4BPA, C4orf54, C5orf46, C6, C6orf58, C7, C7orf57, C8orf88, C8orf89, CA10, CA11, CA2, CAB39L, CABP7, CACNA1B, CACNA1G, CACNA1H, CACNA2D3, CACNB2, CACNG5, CACNG7, CADM2, CADM3, CALCB, CALD1, CALN1, CALY, CAMK2A, CAMK2B, CAND2, CAP2, CAPN6, CAPN9, CARD14, CARNS1, CARTPT, CASP5, CASQ1, CASQ2, CASR, CAV1, CAV3, CAVIN2, CBLIF, CBLN4, CBX7, CCDC136, CCDC144A, CCDC146, CCDC169, CCDC69, CCDC9B, CCKAR, CCKBR, CCL1, CCL20, CCL24, CCL7, CCN5, CCNA1, CCNE1, CCNP, CCR3, CD164L2, CD177, CD300E, CD300LG, CD36, CD80, CDC25A, CDH10, CDH16, CDH18, CDH19, CDH2, CDH22, CDH3, CDHR1, CDHR3, CDK5R2, CDKL2, CDKN2A, CDO1, CDON, CDX1, CDX2, CEACAM3, CEACAM6, CEACAM7, CEACAM8, CELA2A, CELF4, CEMIP, CEND1, CENPA, CENPVL3, CES1, CFAP221, CFAP299, CFAP47, CFAP91, CFHR1, CFL2, CGA, CGNL1, CHAD, CHADL, CHAT, CHD5, CHI3L1, CHIA, CHODL, CHRDL1, CHRM1, CHRM2, CHRM4, CHRNA1, CHRNA3, CHRNA4, CHRNB4, CHST4, CHST9, CIB4, CIDEA, CIDEC, CILP, CIMAP1A, CIMIP6, CIROP, CKB, CKM, CKMT2, CLC, CLCA4, CLCNKA, CLCNKB, CLDN10, CLDN14, CLDN19, CLDN2, CLDN4, CLDN9, CLEC3A, CLEC3B, CLEC4D, CLEC4G, CLEC5A, CLEC6A, CLGN, CLIC6, CLIP3, CLSTN2, CLU, CLUL1, CLVS2, CMA1, CMTM5, CNGA3, CNKSR2, CNMD, CNN1, CNR1, CNTFR, CNTN1, CNTN2, CNTN3, CNTN6, CNTNAP3, CNTNAP3C, CNTNAP5, COL11A1, COL19A1, COL21A1, COL2A1, COL4A5, COL4A6, COL7A1, CORO2B, CORO6, COX7A1, CPA2, CPEB1, CPED1, CPLX2, CPO, CPXM2, CRABP1, CRB1, CRHBP, CRIPTO, CRTAC1, CRYAB, CSF2, CSF3, CSMD3, CSPG4, CSRP1, CST1, CSTL1, CT83, CTCFL, CTF1, CTNNA2, CTNNA3, CTSG, CTXN1, CTXND1, CUX2, CX3CR1, CXCL1, CXCL10, CXCL11, CXCL12, CXCL3, CXCL5, CXCL6, CXCL8, CXCL9, CYP2B6, CYP2C8, CYP2W1, CYP4B1, CYP4F22, CYS1, DAAM2, DACT3, DAND5, DBX2, DCAF12L1, DCAF12L2, DCLK1, DCLK2, DCSTAMP, DCT, DCX, DDX25, DEFB124, DES, DGKB, DGKG, DHCR7, DIRAS2, DIXDC1, DKK1, DLG2, DLK1, DLX1, DMD, DMGDH, DMPK, DMRTA1, DNAJB5, DNER, DOCK3, DPP10, DPP6, DPT, DPY19L2, DPYS, DSCAML1, DTNA, DUSP26, DUSP9, DYNC1I1, ECE2, ECHDC3, ECRG4, EDARADD, EEF1A2, EFNA3, EGF, EGFL6, ELAVL3, ELAVL4, ELF5, ELMOD1, EMILIN3, EML1, EMX1, EN1, ENDOU, ENHO, ENTPD3, ENTREP2, EPB42, EPHA5, EPHA6, EPHA7, EPM2A, ERBB4, EREG, ERFE, ERICH3, ERO1B, ESPN, ESRRB, ESRRG, ESYT3, ETNPPL, ETV4, EVA1A, F12, F2, F8, FABP4, FABP6, FADS6, FAM107A, FAM110B, FAM110D, FAM124A, FAM149A, FAM153A, FAM167A, FAM177B, FAM181B, FAM9C, FAT3, FAXC, FAXDC2, FBN3, FBP2, FBXL22, FBXO40, FCER1A, FCGR3B, FER1L6, FERMT1, FERMT2, FFAR1, FGA, FGF10, FGF13, FGF3, FGF5, FGFBP1, FGFR1, FHL1, FIBCD1, FIGN, FILIP1, FLG2, FLNA, FLNC, FLRT1, FMN2, FNDC5, FOXD3, FOXH1, FOXI2, FOXJ1, FOXM1, FOXP2, FPR2, FRMD1, FRMPD1, FRMPD3, FRMPD4, FRRS1L, FSTL5, FUT9, FXYD1, FXYD2, FXYD6, FZD10, G6PC1, GAB4, GABRA1, GABRA5, GABRP, GABRR1, GAD1, GAD2, GADD45B, GAL3ST3, GALNT13, GALNT16, GALR1, GAMT, GAP43, GAST, GBP5, GCNT4, GDF10, GDF5, GFAP, GFRA1, GFRA2, GFRA3, GFRA4, GHR, GHRL, GHSR, GJB2, GK, GKN1, GLDC, GLIPR1L2, GLP1R, GLP2R, GLRB, GNAO1, GNAZ, GNMT, GOLGA6A, GOLGA6L10, GOLGA8M, GOLGA8R, GPER1, GPIHBP1, GPLD1, GPM6A, GPM6B, GPR12, GPR143, GPR155, GPR156, GPR15LG, GPR17, GPR26, GPR33, GPR52, GPR62, GPR84, GPRASP1, GPRASP3, GPX3, GRIA1, GRIA2, GRIA3, GRIA4, GRIK2, GRIK3, GRIK5, GRIN2A, GRIP2, GRM3, GRM7, GRP, GRPR, GSDMC, GSG1L, GSN, GSTM2, GSTM5, GTSE1, GUCA1C, GUCA2A, GUCY2C, H1-4, H1-5, H1-7, H2AC13, H2AC14, H2AC16, H2AC21, H2AC8, H2BC11, H2BC13, H2BC14, H2BC17, H2BC18, H2BC7, H2BC8, H3C10, H3C12, H3C2, H3C8, H4C5, HACD1, HAND2, HAP1, HAPLN2, HAS1, HCAR3, HCN1, HCRTR1, HCRTR2, HEPACAM, HES2, HFM1, HGFAC, HHATL, HIF3A, HJV, HLA-F, HLF, HMCN2, HMGA2, HMGCLL1, HMX3, HOMER2, HOXA11, HOXA4, HOXB9, HP, HPN, HRH2, HRH3, HRNR, HS3ST4, HS6ST2, HS6ST3, HSD3B1, HSPB3, HSPB6, HSPB7, HSPB8, HTR1E, HTR2B, HYDIN, ICA1L, IDO1, IFNG, IGF2BP1, IGFALS, IGFBP6, IGFL2, IGFL4, IGFN1, IGSF1, IGSF10, IGSF11, IGSF23, IGSF9B, IL11, IL11RA, IL13RA2, IL17C, IL1A, IL1B, IL24, IL31RA, IL36G, IMPG2, INA, INAFM2, INHBA, INMT, INSRR, INSYN1, IRS4, IRX6, ISL1, ISX, ITGA7, ITGB1BP2, ITIH5, ITIH6, ITLN2, ITPKB, JAKMIP2, JAKMIP3, JAM2, JPH2, JPH4, KANK2, KBTBD12, KCNA1, KCNA2, KCNA4, KCNA5, KCNAB1, KCNB1, KCNB2, KCNC2, KCNE2, KCNH2, KCNH5, KCNIP1, KCNIP3, KCNJ13, KCNJ16, KCNJ9, KCNK16, KCNK2, KCNK3, KCNMA1, KCNMB1, KCNMB2, KCNMB4, KCNN3, KCNQ4, KCNQ5, KCTD4, KCTD8, KERA, KHDRBS2, KIAA0408, KIAA1614, KIF1A, KIF5A, KIF5C, KIRREL3, KISS1R, KL, KLB, KLF14, KLF15, KLHL1, KLHL10, KLK10, KLK3, KLK6, KLK7, KNG1, KRT16, KRT222, KRT3, KRT6A, KRT6B, KRT80, KY, L1CAM, LAMA1, LAMC3, LARP6, LBHD2, LBP, LCN10, LCN2, LCN6, LDB3, LDLRAD2, LEFTY1, LEP, LEPR, LGI1, LGI3, LGI4, LGR5, LGSN, LHCGR, LHFPL4, LHFPL7, LHX5, LHX9, LIFR, LIMS2, LINGO2, LIPC, LIPF, LIPI, LIX1, LMAN1L, LMNTD1, LMO1, LMO3, LMOD1, LMOD3, LOC102723407, LONRF2, LOXL4, LRAT, LRIT2, LRP1B, LRP2, LRRC10B, LRRC2, LRRC3B, LRRC4, LRRC4C, LRRC52, LRRC7, LRRTM1, LRRTM3, LRRTM4, LVRN, LY6K, LYLDT1, LYNX1, LYVE1, MAB21L1, MAB21L2, MAGEA1, MAGEB17, MAGEC3, MAGEE2, MAGI2, MAL, MALRD1, MAMDC2, MAOB, MAP3K15, MAP3K20, MAP6, MAPK4, MAPT, MAT1A, MC5R, MCEMP1, MEIS1, MESP2, METTL24, MGARP, MGAT4C, MGP, MKX, MLIP, MLLT11, MLNR, MMD2, MMP1, MMP10, MMP12, MMP3, MMP8, MMP9, MOGAT3, MORN5, MPP2, MPPED1, MPPED2, MPZ, MRGPRD, MRGPRE, MRGPRF, MROH2B, MROH7, MS4A4E, MSANTD1, MSRB3, MSTN, MSX2, MT1A, MT1E, MT1M, MT1X, MT3, MTURN, MTUS2, MUC2, MUC4, MUC5B, MUCL1, MYBPH, MYEF2, MYH11, MYH2, MYL3, MYL9, MYLK, MYMX, MYO16, MYOC, MYOCD, MYOM1, MYOM3, MYOT, MYOZ1, MYOZ2, MYRIP, MYT1L, NACAD, NACC2, NANOG, NAP1L2, NAT16, NBEA, NCAM1, NCAM2, NCBP2L, NCS1, NDRG4, NECAB1, NEFL, NEFM, NEGR1, NEXMIF, NEXN, NFASC, NGB, NGFR, NIBAN1, NIM1K, NIPAL4, NKAIN2, NKAPL, NKX2-5, NKX3-2, NKX6-2, NLGN1, NMBR, NMRK2, NNAT, NOS1, NOTUM, NOVA1, NOX1, NPAS3, NPAS4, NPPC, NPR3, NPSR1, NPTX1, NPTXR, NPY, NPY1R, NPY2R, NPY5R, NR0B1, NR1H4, NR2E1, NR4A3, NRG2, NRG3, NRG4, NRK, NRSN1, NRXN1, NRXN3, NSG2, NT5DC4, NTN1, NTNG1, NTRK2, NTRK3, NTSR1, NUDT10, NUTM1, NXPE1, NXPH2, NXPH3, NYAP1, ODAD2, OGN, OLFM3, OLFM4, OLIG2, ONECUT1, OPCML, OPRM1, OR13J1, OR2L13, OR2W3, OR5K2, OR8G5, OSM, OSR1, OSTN, OTOGL, OTX1, P2RX2, P2RY1, P2RY12, PACRG, PAGE5, PAK3, PAK5, PAPPA2, PAX2, PBK, PCARE, PCDH10, PCDH11X, PCDH11Y, PCDH15, PCDH19, PCDH20, PCDH9, PCDHA10, PCDHA12, PCDHA9, PCDHB1, PCOLCE2, PCP4, PCP4L1, PCSK2, PCSK9, PDE1B, PDE1C, PDE2A, PDE4C, PDE9A, PDIA2, PDK4, PDLIM3, PDZD2, PDZD4, PDZRN3, PDZRN4, PEBP4, PEG10, PEG3, PENK, PER1, PERCC1, PEX5L, PF4, PF4V1, PGA3, PGA4, PGA5, PGC, PGM5, PGPEP1L, PGR, PHF21B, PHOX2A, PHOX2B, PHYHIPL, PI15, PI16, PI3, PID1, PINX1, PIRT, PITPNM3, PKD1L2, PKNOX2, PLA2G12B, PLA2G2A, PLA2G2C, PLA2G2F, PLA2G4E, PLAAT1, PLAAT5, PLAC9, PLAU, PLCD4, PLCXD3, PLD5, PLEKHG4B, PLEKHS1, PLIN1, PLIN4, PLIN5, PLN, PLP1, PLPPR3, PLPPR5, PLSCR5, PLXNB3, PM20D1, PMP2, PNCK, PNLIPRP3, PNMA6E, PNMA6F, PNMA8A, PNMA8B, PNMA8C, PODN, POPDC1, POPDC2, POPDC3, POTEF, POU6F2, PPP1R11, PPP1R12B, PPP1R14A, PPP1R14C, PPP1R14D, PPP1R1A, PPP1R3C, PPP1R42, PPP2R2B, PPP2R2C, PPP2R3A, PRELP, PRG4, PRICKLE2, PRKAA2, PRKAR2B, PRKN, PRLHR, PROK1, PRPH, PRRT4, PRSS21, PRSS33, PRSS41, PRUNE2, PSAPL1, PSD, PTCHD1, PTF1A, PTGER3, PTGES3L, PTH1R, PTH2R, PTN, PTPRO, PTPRQ, PTPRS, PTPRT, PTPRZ1, PTTG2, PTX3, PWWP3B, PYGM, R3HDML, RAB6B, RAB6C, RAB9B, RADIL, RALYL, RAMP1, RANBP3L, RASGEF1C, RBFOX3, RBM20, RBM24, RBM46, RBP7, RBPJL, RBPMS2, RCAN2, RDH12, RDH8, REEP1, REEP2, REG1A, REG1B, REG3G, RELN, REP15, RERG, RERGL, RETNLB, RFPL4B, RFX8, RGMA, RGMB, RGR, RHAG, RHBG, RHCG, RHOV, RHOXF1, RIC3, RIMS1, RIMS2, RIMS4, RIPPLY2, RIT2, RLBP1, RND2, RNF112, RNF150, RNF17, RNF186, RPRM, RPRML, RPTN, RSPO1, RSPO2, RTL3, RXFP4, RXRG, RYR2, RYR3, S100B, SACK1A, SALL2, SBSN, SBSPON, SCAND3, SCARA3, SCEL, SCG3, SCN2B, SCN4A, SCN4B, SCN7A, SCNN1B, SCNN1G, SCRG1, SCTR, SCUBE1, SCUBE2, SDS, SEC14L4, SEC14L5, SEL1L2, SELE, SEMG1, SEMG2, SERF1A, SERPINB3, SERPINB4, SERPINI2, SERTM1, SERTM2, SEZ6, SEZ6L, SFRP1, SFRP5, SFTPA2, SGCA, SGCG, SGCZ, SH3BGR, SH3GL2, SH3GL3, SHISA3, SHISA6, SHISA7, SHISA9, SHISAL1, SHISAL2B, SIGLEC11, SIGLEC12, SIX2, SKA3, SKIDA1, SLAMF9, SLC10A4, SLC11A1, SLC13A2, SLC16A12, SLC17A7, SLC18A3, SLC1A2, SLC22A13, SLC22A17, SLC22A31, SLC24A5, SLC25A18, SLC25A4, SLC26A7, SLC26A9, SLC27A6, SLC28A3, SLC2A12, SLC2A2, SLC30A8, SLC35D3, SLC35F1, SLC5A5, SLC5A7, SLC60A1, SLC6A14, SLC6A15, SLC6A2, SLC7A10, SLC7A14, SLC7A3, SLC8A2, SLC9A4, SLIT2, SLITRK1, SLITRK2, SLITRK3, SLITRK5, SLITRK6, SLMAP, SLN, SLURP2, SMIM10L2A, SMIM11, SMIM28, SMIM38, SMOC2, SMPX, SMTN, SMYD1, SNAP25, SNAP91, SNCB, SNCG, SNORC, SNTA1, SNTG1, SOBP, SOHLH2, SORBS1, SORBS2, SORCS1, SORCS3, SOSTDC1, SOX1, SOX10, SOX15, SP6, SP9, SPATA22, SPATA31F3, SPATA4, SPDYC, SPEG, SPHKAP, SPINK2, SPINK6, SPINK7, SPMAP2L, SPOCD1, SPOCK3, SPP1, SPTBN4, SPTSSB, SPX, SRARP, SRPX, SRRM4, SSBP2, SST, SSTR1, SSTR5, ST8SIA3, ST8SIA5, STARD9, STK32A, STK33, STMN2, STMN4, STOML3, STON1, STON1-GTF2A1L, STPG4, STRA8, STRIP2, STUM, STXBP5L, STYXL2, SULT1C4, SULT2A1, SULT2B1, SUPT20HL2, SUSD4, SUSD5, SV2C, SVEP1, SVIL, SVOP, SYN2, SYNE4, SYNGR1, SYNM, SYNPO2, SYPL2, SYT1, SYT10, SYT12, SYT15, SYT4, TAC1, TAC3, TACR1, TACR2, TAFA4, TAGLN, TAGLN3, TAT, TBL1Y, TBX4, TCEAL2, TCEAL5, TCEAL6, TCF23, TDRD10, TENM1, TENT5B, TERT, TESMIN, TEX15, TF, TFF2, TGFB1I1, THBS4, THRSP, TIMD4, TIMP4, TLDC2, TM4SF19, TM4SF4, TMC3, TMED6, TMEFF1, TMEFF2, TMEM100, TMEM114, TMEM130, TMEM132C, TMEM151B, TMEM158, TMEM178A, TMEM196, TMEM240, TMEM252, TMEM271, TMEM35A, TMEM40, TMEM59L, TMEM74, TMOD1, TMPRSS15, TNFRSF11B, TNMD, TNN, TNNI3, TNNI3K, TNNT1, TNS1, TNS4, TPH2, TPM1, TPM2, TPO, TRARG1, TREM1, TREML4, TRH, TRIB3, TRIM29, TRIM50, TRIM55, TRIM58, TRIM73, TRIM74, TRPM3, TSPAN18, TSPYL2, TTLL7, TUB, TUBA3C, TUBB2B, TUBB4A, UBE2C, UBE2QL1, UCHL1, UCN2, UGT2B17, UGT3A1, ULBP2, UNC13C, UNC45B, UNC5D, UNC80, UPK1B, UPK3A, VEGFD, VIP, VIPR2, VIT, VLDLR, VSIG2, VSTM2A, VWC2, VXN, WASF1, WASF3, WDR17, WDR49, WFDC2, WFIKKN2, WNT2, WNT5A, WNT6, WNT7B, WNT9A, WSCD2, XKR4, XKR7, ZBTB16, ZCCHC12, ZCWPW2, ZDHHC22, ZFHX4, ZFR2, ZMAT4, ZNF157, ZNF385B, ZNF471, ZNF483, ZNF556, ZNF728, ZNF835, ZNF853, ZSCAN4, ZSCAN5B

Column: msystems.00673-24-s0005.xlsx-Table_S3-Unnamed_8
Genes (192): ACER2, ACOXL, AFP, AGBL1, AKR1B15, ANO3, APLP1, APOA1, APOA2, APOB, APOBEC2, APOBEC3A, APOC3, AQP4, ART3, ASB11, ASIC2, ATP4A, ATP4B, B3GNT6, BCAS1, BEST2, C4BPA, C6orf58, CA4, CAPN9, CBLIF, CBLN4, CCDC187, CCDC190, CCKAR, CCL11, CCL2, CCL26, CCL8, CCNE1, CCR2, CFAP73, CHGB, CHI3L1, CHRM4, CHRNA3, CLCA1, COL17A1, COL22A1, COL7A1, CPA6, CSF3, CXCL6, CYP26B1, CYP2B6, CYP4F22, DES, DUOXA2, EGFL6, EGR4, ELOVL3, ERFE, ESRRB, F2, FAM151A, FAT3, FBP2, FCGBP, FCN3, FER1L6, FGB, FOXB1, FXYD4, GABBR2, GABRB1, GKN2, GLDC, GPR156, GTSF1, HAL, HAMP, HAND2, HAS3, HEPACAM2, HLA-G, HOXD1, HOXD10, HOXD11, HTR4, IFI6, IGF2, IGFALS, IGSF23, IL11, IL13RA2, IL1R2, IL24, ITLN1, KCNE2, KISS1R, KLHL32, KLK12, LAMC3, LEFTY1, LGSN, LIN28B, LIPC, LIPF, LRP2, LTF, MADCAM1, MAGEA10, MAGEA4, MAGEB2, MAGEC1, MASP1, MESP2, MMP1, MMP13, MMP3, MRAP2, MS4A10, MUC16, MYBPHL, MYO18B, MYO3B, NELL1, NLRP6, NRXN3, NTRK2, NTS, NXPE2, OIT3, P2RY6, PCDH9, PDILT, PDZRN4, PEG10, PF4V1, PGA3, PGA5, PI15, PLA2G12B, PNMA5, PRSS2, PSCA, PSD, RAB27B, RBFOX3, REP15, RNASE1, RNF182, ROS1, RSPO4, S100A12, SACK1C, SBSPON, SELE, SELP, SERPINA7, SLC23A1, SLC26A7, SLC26A9, SLC28A1, SLC51B, SLC7A10, SLC9A4, SLCO6A1, SLIT2, SMIM38, SOHLH1, SP8, SPINK4, SPINK7, SPOCK3, SPTSSB, STAG3, SULT1C2, SYNM, TBX20, TBX4, TEX15, TFPI2, TKTL1, TMEM255A, TPSG1, TRIM72, UCN2, UPK1B, URI1, VSIG1, VTN, VWDE, ZBTB8B, ZFP42, ZNF716

Column: msystems.00673-24-s0005.xlsx-Table_S3-Unnamed_16
Genes (305): A2ML1, ACOD1, ACSM6, ACTG2, ACTN2, ADAMTS15, ADAMTS8, ADCYAP1R1, ADGRG2, ADH4, ADH7, ADRB3, AGTR2, AKR1C1, AKR1C2, ALB, ANGPTL7, ANKS1B, APOA4, APOB, APOC3, APOD, ARL4D, ASB5, ASPNAT, ATF3, ATP4A, BOC, BPI, BRSK2, C11orf86, C1QTNF9, C5orf58, C7, CA1, CACNA1G, CACNG4, CALHM6, CALY, CAPN6, CARTPT, CCDC152, CCN6, CD38, CDO1, CERS1, CGNL1, CHRM2, CHRNA3, CIBAR2, CIDEC, CILP, CILP2, CIMAP1C, CKMT2, CLCA1, CLEC4D, CLEC6A, CLVS2, CMA1, CNN1, COL2A1, CREB3L3, CROCC2, CRP, CSAG1, CSRP1, CTCFL, CTNNA2, CTNNA3, CTXN1, CWH43, CXCL1, CXCL10, CXCL9, CYP2C18, CYP2W1, CYP3A4, DBX2, DCLK1, DCX, DES, DIO3, DNAJB5, DNER, DPP10, DPP6, EEF1A2, EGFL6, EGR4, EMX2, ENTPD3, EXTL1, FADS6, FAM43B, FAT3, FAXC, FBXO47, FCRL4, FHL1, FLNC, FOSB, FREM1, FSIP2, FZD9, GABRA5, GABRB1, GALNT13, GAST, GBP6, GDF10, GDPD2, GIP, GKN1, GKN2, GLP2R, GPHRB, GPR152, GPR45, GPR52, GRID2, GRIK2, GRIK3, GRP, GSG1L, GSN, GSTM5, GTF2H2, GTSF1, GUCA2B, GZMB, H2BC7, HACD1, HAND2, HAS1, HBA1, HBA2, HMGCLL1, HOGA1, HPGD, HS3ST5, HSPB3, HSPB6, HSPB8, HTR2B, IDO2, IGFN1, IGSF11, IL13RA2, IL17RD, IL1A, IL21, IL27, IL33, INSYN1, KCNA1, KCNJ10, KLF14, KLF2, KLHL33, KLK2, KLRD1, KRT14, LDB3, LDHAL6A, LEPR, LGSN, LHFPL4, LIPN, LIX1, LMO1, LRP1B, LY6K, MAGEA12, MAJIN, MAPK4, MEFV, METRNL, MORN5, MS4A10, MUC16, MYCBPAP, MYL9, MYMX, MYOC, MYOZ3, NAIP, NBPF6, NCS1, NDP, NEFL, NGB, NGFR, NKX6-2, NOX1, NPAS1, NPTX1, NPY, NRK, NRXN2, NRXN3, OSR1, OTOF, OTOG, OTOP3, P3H2, PAGE2B, PAK3, PF4V1, PGA5, PGM5, PHOX2A, PHOX2B, PI16, PIRT, PKP1, PLIN4, PLPPR4, PMP2, PNCK, PRPH, PRSS51, PSAPL1, PSCA, PSD, PTCH2, PTCHD1, RASGEF1C, RBP2, RBPMS2, RDH12, REN, RFPL4B, RNASE1, RPRM, RTL3, RUFY4, SCIN, SCN7A, SEZ6L, SFRP2, SH3BGR, SHH, SLC10A4, SLC15A1, SLC17A7, SLC18A3, SLC25A21, SLC26A3, SLC28A1, SLC34A2, SLC5A5, SLC5A7, SLC7A14, SLC8A2, SLIT2, SLITRK5, SMPX, SMTNL1, SMYD1, SORBS1, SOSTDC1, SOX15, SPOCK3, SRPX, SYNM, SYNPO2, SYT16, SYTL5, TAC1, TACR2, TAFA4, TCEAL5, TCEAL6, TCF23, TDRD1, TENT5B, TERT, TFF1, TFF2, THBS4, TMEM35A, TMPRSS15, TNN, TNNC2, TNNT2, TPM2, TREH, TRIM63, TRPM8, TSHR, TUBB2B, TUBB4A, UGT2B17, UGT2B7, USP2, VIP, VNN2, VSTM2A, VSTM5, WSCD2, ZAR1L, ZBP1, ZNF556, ZPLD1

Column: msystems.00673-24-s0005.xlsx-Table_S4-Table_S4_Genes_dysregulated_significantly_and_the_robust_genes_identified_through_rank-based_meta-analysis
Genes (15): AMTN, ATP4A, ATP4B, CARTPT, GAST, IL13RA2, MAGEA10, NGB, PF4V1, PGA3, PGA4, PGA5, SMPX, SYNM, ZNF716

Column: msystems.00673-24-s0005.xlsx-Table_S5-Table_S5_List_of_genes_more_than_posterior_probability_0_95_for_HCMV_GC_HCMV_EBV_GC_and_EBV_GC
Genes (123): ACE2, ACTC1, ADH7, AHNAK2, AKAP6, ALPG, AMTN, AQP10, AQP2, AQP4, ARHGEF4, ARSI, ATP4A, ATP4B, BRD2, C3orf80, C6, CBLIF, CCDC9B, CCKBR, CD109, CD19, CD79A, CDH13, CEMIP, CGB5, CHIA, CHRDL2, COL20A1, COL26A1, COL8A1, CORIN, COX6B2, CPA2, CREB3L3, CSDC2, CST6, CWH43, CXCL5, CXCL6, CYP24A1, DIO2, DMKN, DSG3, EGF, EPHA7, EPHX4, ERFE, ESRRG, FEZF1, FZD10, GHRL, GKN1, GPR15, GREM2, HPN, IGL, IL11, IL13RA2, IL24, ITLN1, KCNJ16, KIAA1549L, KLK10, KLK13, KLK7, KRT7, KRT80, LAMC3, LIPF, LTF, MKX, MMP1, MMP10, MMP3, MSMB, MUC5B, MYOCD, NDNF, NEURL3, NRXN3, NTSR1, NXF3, ONECUT3, PDILT, PGA3, PGA4, PGA5, PI15, PITPNM3, PKHD1, PKP1, PLA2G2A, PLA2G2F, PLAAT2, PPBP, PRSS33, RET, RPS4Y1, SACK1A, SDR16C5, SERPINA4, SGIP1, SHC4, SHISA2, SHISA3, SLC5A5, SLC7A10, SOX8, SPP1, SSTR5, ST6GALNAC5, SULT2A1, TMEM158, TNC, TNN, TRAT1, TRPC4, TYRP1, VPREB3, WNT5A, WNT7B, WT1

Column: msystems.00673-24-s0005.xlsx-Table_S5-Unnamed_6
Genes (83): ABCC2, ACHE, ACTL8, AFP, ALB, ALPI, APOA1, APOA2, APOA4, APOB, APOC3, ARSL, CA4, CCDC190, CDHR5, COL2A1, CPN1, CTAG2, CYP2B6, DACT2, DEFB1, DHRS2, ESPN, F7, FADS6, FGA, FGB, FGG, FRMD1, GABRA3, GBA3, GDPD2, GSTA1, GSTA2, GUCA2A, HMGA2, HOXC12, HOXC13, IGF2BP1, IGFL4, IGSF23, IGSF9, IRF7, KRT13, KRT6A, KRT6B, LHFPL3, LIN28B, LONRF2, MAGEA3, MAGEA6, MAP7D2, MEP1A, NHERF4, NKX6-2, NMUR2, NR1H4, OGDHL, PAH, PCK1, PCSK1N, PDZK1, PNMA5, POU6F2, PTH2R, RBP2, REG3G, RSPO4, SCN7A, SLC15A1, SLC17A4, SLC5A9, SPRR1A, SPRR1B, SULT1E1, TENM2, TINAG, TMEM145, TMEM82, TTR, UGT2B17, VAV3, ZNF556

Column: msystems.00673-24-s0005.xlsx-Table_S5-Unnamed_12
Genes (273): A1CF, A4GNT, ABCA12, ABCD2, ACADL, ACSM5, ADGRF4, ADGRG7, ADH4, ADIPOQ, AIM2, AKR1C4, ALOX15B, ANKRD18A, ANKRD40CL, ANXA13, APOBEC1, APOBEC3H, ASCL2, ASPNAT, ATOH1, ATP2C2, BARX2, BTNL3, C11orf86, C4BPB, C9orf152, CA1, CACNA1D, CADPS, CALHM6, CAMK2N2, CCKAR, CCN6, CCNP, CD2, CD244, CD300LG, CD38, CD3E, CD3G, CD6, CD8A, CD96, CDH17, CDHR2, CDX1, CDX2, CEACAM5, CEACAM6, CEL, CHIT1, CHP2, CHST5, CHST6, CIDEA, CKMT1A, CLCA1, CLDN18, CLDN3, CLEC10A, CLEC4E, CLRN3, CMBL, COL11A1, COL9A1, COMP, CPS1, CREG2, CRISP3, CRTAM, CSAG1, CST1, CST7, CT83, CX3CL1, CXCL11, CXCL17, CXCL9, CXCR3, CXCR6, CYP2J2, CYP2W1, CYP3A4, CYP4F2, DACH1, DCDC2, DNAJC5B, DOC2B, DQX1, DRD1, DSG4, DTHD1, EBI3, ECHDC3, EFNA2, ENTPD8, EOMES, EREG, ETV4, F12, FABP1, FABP2, FASLG, FCRL6, FGF9, FGFBP1, FOXD1, FUT3, FUT6, FUT9, GAST, GDA, GGT6, GJB4, GOLT1A, GPA33, GPR171, GPR25, GRIN2D, GUCA2B, GUCY2C, GZMB, GZMH, HEPACAM, HES2, HHLA2, HLA-DQA1, HLA-DQB1, HLA-DRB5, HMGCS2, HOXA10, HOXA11, HOXA13, HOXA9, HOXB13, HOXB9, HTR1D, IDO1, IFNG, IL21R, IL2RA, ISX, ITGB7, ITK, IYD, JPH1, KCNH2, KCNIP2, KCNJ10, KCNJ3, KIF12, KLF15, KLHDC7B, KLK1, KLK6, KLRC2, KLRD1, KLRK1, LAG3, LEP, LINGO1, LRATD1, LY9, LYPD8, MALRD1, MCOLN2, MOGAT2, MOGAT3, MSLN, MT1M, MUC12, MUC16, MUC17, MYO7B, MYOM3, MYRFL, NAT2, NELL2, NEUROG3, NGEF, NKG7, NKX6-3, NMU, NOTUM, NPC1L1, NR1I2, NRCAM, NUP62CL, ODAM, OTC, OVOL1, PAQR5, PCOLCE2, PHGR1, PHYHIPL, PI3, PLA2G4F, PLEKHG4B, PLIN1, PLPP4, PPP1R14C, PPP1R14D, PPP1R1A, PPP1R1B, PRF1, PRLR, PROX1, PTK6, PYHIN1, RANBP17, RAPGEFL1, RASGRP1, RCOR2, REG1A, REG1B, REG3A, REG4, ROBO2, RXFP4, RYR1, S100A14, SAA2, SALL4, SCNN1A, SERPINA3, SI, SIRPG, SLA2, SLC35D3, SLC38A4, SLC39A5, SLC6A19, SLC6A20, SLC6A7, SLC7A9, SLFN12L, SPINK4, SSUH2, SULT4A1, SUSD4, SYT7, TBX21, TDRD5, TFF3, THRSP, TIFAB, TLR8, TLX1, TM4SF20, TM4SF4, TM4SF5, TMC4, TMEM132C, TNNC2, TPRG1, TRARG1, TRIM29, TRIM31, TRIM54, TTC24, TUBAL3, UBASH3A, UNC93A, VIL1, VNN2, VWA2, WDR72, WNK2, XCL2, XCR1, ZNF683, ZNF831

Column: msystems.00673-24-s0005.xlsx-Table_S6-Table_S6_Genes_with_the_Rrelief_scores_that_are_potential_discriminators_of_different_GC_stages
Genes (134): ACSS3, ADAM12, ADAMTS12, ADGRD1, ADH1C, ADTRP, ALDH1A3, ANOS1, ANXA3, APOC1, APOD, AQP5, ASPN, C1QL1, CCN3, CEMIP, CES3, CHGB, CHRDL1, CILP, CLDN2, CLDN3, CMBL, COL10A1, COL4A3, COMP, CPS1, CRISPLD1, CTHRC1, DEGS2, DGKI, DIO2, DMBT1, DPEP1, ECM2, ELN, ENPEP, ENPP5, ENTPD3, ESM1, F13A1, FAM124B, FAM3D, FBLN5, FCGR3A, FMO1, FNDC1, FOXS1, FREM1, FREM2, GPC3, GPT, GXYLT2, HAS3, HEYL, HHLA2, HMCN1, HOPX, HSD11B1, ID1, IGF1, IGFBP3, IL33, ITGBL1, KCNK2, KLK10, LAMA2, LCN2, LOX, LTF, LYZ, LZTS1, MLPH, MOXD1, MRAP2, MS4A7, MSR1, MT1G, MUC17, NALCN, NEB, NNMT, NOX4, NRK, OLFM4, OLR1, P4HA3, PAK3, PCSK1N, PDIA2, PGC, PI15, PI3, PIGR, PLA2G2A, PLCD3, PLEKHS1, PLPPR4, PPL, PRDM16, PROM2, PROX1, PTCH2, PTGER3, RAI14, RARRES1, SCRG1, SCTR, SERPINE1, SERPINE2, SFN, SHISA6, SLC16A7, SLC4A4, SLC6A14, SMPD3, SPOCK1, SPP1, SPTSSB, SRPX2, STAC, STC1, STC2, STEAP4, SV2B, THBS4, TNFRSF11B, TREM2, UCHL1, VCAN, VGLL3, VSIG1, ZNF208, ZNF488

Column: msystems.00673-24-s0005.xlsx-Table_S7-Table_S7_Differentially_expressed_genes_between_HpyloriPos_vs_HpyloriNeg_group
Genes (87): ACVR1B, ADGRG6, ADH4, ADIPOQ, ADNP2, ANGPTL5, BATF2, BTNL9, C4A, CCDC144A, CD300LG, CDK12, CHODL, CHP2, CIDEA, CLCN4, CLEC4G, CMA1, COL27A1, COL6A6, CSMD1, CTSG, CYP2W1, DHRS2, DPYS, DSC3, DTX3L, DYDC2, EIF2S3B, ERICH4, FABP4, FBXO45, FBXO6, FMO2, HELZ2, HERC5, HERC6, HMGA2, IFI6, IFIH1, IGFBP6, ISG15, JARID2, KCTD16, KHDRBS2, LCOR, LEP, LIPE, LPL, LYPD8, MAP1LC3C, MORF4L2, MPHOSPH9, MYOM2, NAA38, NOS2, OAS2, OAS3, OTC, PCDHA10, PKP1, PLIN1, PNPT1, PROX1, PTX3, PUF60, PVR, RPL30, RPL7, RPL8, RPS23, RPS9, SENP1, SKOR1, SLC25A19, SOX6, STYXL2, TCF23, THRSP, TIMP4, TNFRSF19, TRARG1, TRIM24, ZBTB43, ZNF395, ZNF428, ZNF618
